Gene lists read by software from the paper's tables and supplementary files (Rummagene). Names were converted to human gene symbols, whatever the organism studied; row order is not kept.

Genes (15): ACTN4 ALG1 ANLN APOA1 APOE APOL1 ARHGAP24 COQ6 COQ8A COQ8B MYO1E NEIL1 NEK8 SLC35A2 SMARCAL1
Column: 12887_2022_Article_3358.nxml--Symbol
Caption: Chromosome karyotype was 46, XX (Fig. 2). Hereditary nephrotic syndrome-related genes were sequenced. (Table **1**)  Analytical genes associated with hereditary nephrotic syndrome listLAMB3CD2APKANK1KANK2KANK4LAMA3LAMB2MMEZMPSTE24LAMC2LMX1BCOL4A6ITGA3ITGB4

Genes (15): ARHGDIA B2M CD151 LYZ PAX2 PDSS1 PDSS2 PEX1 THSD7A TRPC6 TSC2 UMOD WDR73 WT1 XPO5
Column: 12887_2022_Article_3358.nxml--Symbol_1

Genes (15): COQ9 GLA INF2 MYH9 NPHS1 NPHS2 NUP107 NUP205 NUP93 PLA2R1 PLCE1 PMM2 PTPRO SCARB2 SLC17A5
Column: 12887_2022_Article_3358.nxml--Symbol_2

Genes (15): CFH COL4A3 COL4A4 COL4A5 COQ2 CRB2 CUBN DGKE EMP2 FAT1 FGA FLG FN1 MEFV NPHP1
Column: 12887_2022_Article_3358.nxml--Symbol_3

Genes (14): CD2AP COL4A6 ITGA3 ITGB4 KANK1 KANK2 KANK4 LAMA3 LAMB2 LAMB3 LAMC2 LMX1B MME ZMPSTE24
Column: 12887_2022_Article_3358.nxml--Symbol_4

Paper: PMC9204972
